Paper: PMC13799016
Gene lists read by software from the paper's tables and supplementary files (Rummagene). Names were converted to human gene symbols, whatever the organism studied; row order is not kept.

Column: v1.xml-Table_7-Gene_Name; v1.xml-Table_8-Gene_Name; v1.xml-Table_9-Gene
Genes (13): MT-ATP6, MT-ATP8, MT-CO1, MT-CO2, MT-CO3, MT-CYB, MT-ND1, MT-ND2, MT-ND3, MT-ND4, MT-ND4L, MT-ND5, MT-ND6
